Gene lists read by software from the paper's tables and supplementary files (Rummagene). Names were converted to human gene symbols, whatever the organism studied; row order is not kept.

Genes (11): CLU, FTH1, PLP1, SPARCL1, MT3, SPARC, MBP, CPE, PTGDS, APOE, GFAP
Column: v1.xml-Table_1-Gene_Symbol

Genes (14): TMT1A, EGR1, FAM32A, PTGFRN, DKKL1, NBL1, ITIH3, KHK, ITGA8, FARS2, IDNK, NRSN1, ARMCX3, P4HA2
Column: v1.xml-Table_2-Gene_Symbol

Genes (17): STAC, SULT1C4, DDX4, PRIMPOL, PRKDC, ABI3BP, CLEC7A, WASHC1, SLC38A9, CEP104, COL6A3, SERPINA5, NPL, MGAM, S100A6, THNSL2, TMEM176B
Column: v1.xml-Table_3-Gene_Symbol

Genes (10): ITGA8, SMPDL3A, TRIM52, FUZ, S100A6, CD302, PRIMPOL, NPL, CEP104, PRKDC
Column: v1.xml-Table_4-Gene_Symbol

Genes (20): GSTA4, TADA2A, DNAJC15, FBRSL1, TRIM65, TMA16, EPB41L5, LRP12, CDKL2, MIOS, UNC5D, MTHFSD, PTGDS, GARIN5A, MPZL1, PECAM1, BCAS1, GSTM4, MFAP5, KATNIP
Column: v1.xml-Table_5-Gene

Paper: PMC7385667
